Paper: PMC5609488
Source: Rummagene, which extracts columns of genes from supplementary tables. Genes are given as human symbols even where the study used another organism, and not in the table's order.

Column: v1.xml-Table_2-Unnamed_0
Genes (8): BDNF, CCKBR, COMT, CRH, EDNRA, EDNRB, NFKB2, SERPINA6

Column: v1.xml-Table_3-Unnamed_0
Genes (11): BDNF, CCKBR, EDNRA, FKBP5, GRM3, IL1B, NFKB2, NGF, OPRM1, PENK, SLC6A4
